Paper: PMC10650701
Gene lists read by software from the paper's tables and supplementary files (Rummagene). Names were converted to human gene symbols, whatever the organism studied; row order is not kept.

Column: ijms-24-15826.nxml--Protein
Caption: a moderate reaction (B ≥ 2). A summary of the results is presented in **Table 3**  The protein staining of selected fetus-derived cell populations. The 22 markers were evaluated on five fetal membrane biopsies where amnion was detached and missing in two of them, five placental biopsies, and three biopsies from the placental bed of the uterusN = 3AHNAK2AQPEPCK5CK7CK17CNR1DPYSL3EMP1FERMT2FLT1GPX8MUC16NPR3PDLIM4PRLRPRTGPVRL4RXFP1THY1UCHL1UPK1BVIM
Genes (21): AHNAK2 CNR1 DPYSL3 EMP1 FERMT2 FLT1 GPX8 KRT5 KRT7 LVRN MUC16 NECTIN4 NPR3 PDLIM4 PRLR PRTG RXFP1 THY1 UCHL1 UPK1B VIM
